Paper: PMC6591114
Gene lists read by software from the paper's tables and supplementary files (Rummagene). Names were converted to human gene symbols, whatever the organism studied; row order is not kept.

Column: v1.xml-Table_1-Genes
Genes (13): ALAD, ALAS2, CPOX, FECH, FLVCR1, GLRX5, PPOX, SLC11A2, SLC25A37, SLC40A1, TF, TFRC, UROD
